Source: Rummagene, which extracts columns of genes from supplementary tables. Genes are given as human symbols even where the study used another organism, and not in the table's order.

Genes (368): MUC21, METTL18, CLMP, RPP21, GRAMD1B, NPPB, RBP7, RNF39, SLC44A4, DCDC2, SCGN, NRSN1, PRR3, WHR1, ZNF318, ZNF311, PRRT1, ITPR1, ARNT, RORC, TUBB, DNM3, BHLHE40, GPX6, NEUROG2, ENPP5, RBM48, PTK7, ZNF184, ATF6B, EHMT2, ZSCAN9, NME7, PPP1R18, SLC25A27, FZD1, GPX5, ANKRD66, PAQR8, SFTA2, ERBB4, NFKBIE, VPS13D, GPLD1, PIGC, KIF1B, CCDC181, ABCC8, TTBK1, CLDN12, ANP32E, ADGRF4, CGN, ZFP57, AKAP9, MYOD1, ZSCAN23, SCAND3, CRISP3, MYOC, DHX16, PRSS16, ANK2, PRL, CLSTN1, CRBN, FMO2, RPRD2, CNTN6, PBX2, CUL9, SUN3, BAG6, METTL13, SAPCD1, HFE, RAPGEF4, TFAP2B, UPP1, ADAMTSL4, TRIM31, SERGEF, CA14, SELENBP1, TNFRSF1B, RPTN, CTNNBIP1, CENPQ, CARMIL1, ABT1, VWC2, VARS1, TIFA, CORT, LY6G5B, FMO3, FMO1, PLEKHO1, DYNC1I2, GSTA1, TMEM171, DDAH2, SCYL3, SELE, ABCF1, CASZ1, AADACL4, SHQ1, TMEM201, SLC17A3, MTOR, CLCN6, UBR2, TARDBP, OAZ3, RHAG, NCR3LG1, CDCA7, HSPA8, CUL7, PDZRN3, VARS2, DDC, GRB10, CCHCR1, MEP1A, CDC5L, NRM, DNPH1, VEGFA, ZNF687, CTSS, CDSN, ACOT13, CIART, SLC19A2, TRIM26, ZBTB12, C2CD4D, PPP1R10, ANXA9, PGK2, ALPK1, USH1C, SKIC2, OTOG, ENPP4, PIP5K1A, SAAL1, POLH, OPN5, KLHDC3, PRRX1, VAMP4, PEX6, TCF19, MRPS21, EXOSC10, TRNT1, C2, IL17F, FOXP1, IER3, HSP90AB1, PTCHD4, VPS45, ANKIB1, AARS2, GABPB2, MTHFR, SETMAR, SLC25A12, TDRKH, THEM4, TCHHL1, KCNC1, DDR1, PRRC2C, MICA, BTN1A1, IL17A, CHL1, RUNX2, PPP4R2, CELF3, AGER, PIK3C2A, EFHC1, TNFRSF8, CNTN3, CRIP3, PRPF3, AP1AR, TNXB, TNFSF18, SLC17A2, TDRD6, DLK2, PSORS1C2, PGD, SLC35B2, TMEM151B, NELFE, RIPOR2, ENSA, RNF5, CAMK2D, TMEM63B, ALDH5A1, E2F3, MSH5, NTMT2, CILK1, TIPE2, GCM1, KCNJ11, APH1A, MTERF1, HAT1, SUMF1, GNMT, CEP128, DDX39B, PPP1R11, DRC5, GLYATL3, MOG, THEM5, PPT2, VWA7, ZKSCAN8, MRPS18B, ECM1, SOX4, DEFB110, CDK14, GXYLT2, NEU1, CTSK, SLC25A33, CLIC5, METAP1D, MROH9, MMUT, ADGRF1, UBE4B, SLC22A7, BSX, GNL1, PGBD1, GRM7, PKHD1, LINGO4, PSMB4, ELOVL5, MCM3, CAPN11, CNTN4, GPANK1, PEX1, SLC29A1, BLZF1, SNX27, ZGRF1, LRRD1, NRXN3, TRIM40, TNFRSF21, AGPAT1, ZNF202, ZSCAN16, DIO2, CD2AP, TRIM15, ITGA6, LRRN1, SPATS1, LY6G6C, DEFB112, SETDB1, NOTCH4, NKAPL, HDGFL1, TRIM38, GABBR1, CDK6, PTCRA, TNF, POGZ, LARP7, DLX1, IL5RA, FMO4, ABCC10, NFKBIL1, MBOAT1, PRRC2A, TUFT1, LYSMD1, PLOD1, EIF4E3, FKBPL, DFFA, GMNN, GOLPH3L, SLC17A4, APOM, SUCO, DXO, POM121L2, KIAA0319, ADGRF5, EGFL8, F5, DLX2, BTNL2, FBXO2, ZSCAN31, MINDY1, BTN3A3, RYBP, LY6G6F, CDKAL1, BNIPL, GTF2H4, RFX5, ANGPTL7, YIPF3, MUCL3, ZPBP, HMGN4, DRAXIN, FBXO9, IKZF2, MDC1, SEMA6C, KRIT1, NCR3, EDEM1, CRISP1, HORMAD1, PIK3CD, DISP3, PRUNE1, ZNF165, IKZF1, PI4KB, TRIM10, FBXO6, SELP, ZNF391, MASP2, CNPY3, NUCB2, MRPS18A, FAM133B, PLA2G7, GORAB, TARS2, TDP2, MIIP, BICRAL, MITF, PSMD4, FIGNL1, PEX14, SLC17A1, MCCD1
Column: 12711_2021_690_MOESM3_ESM.xlsx-Table_S11-Unnamed_7
Caption: different amino acid sequence but the length of which is preserved. On the whole, **3**  Additional file 3: Table S11. Full characterisation of the retained SNPs: high or moderate impact variants or most significant variants from the association analysis mapping within the QTL regions. Description of the retained SNPs that mapped within the QTL regions identified in the present work: functional annotation from SNPeff; nominal significance level (− log10(nominal p-values) from the WGS based association analysis, GO biological process enriched term from WebGestalt analysis; and study from which the candidate GIN-activated gene listed by Chitneedi et al. 2020 [51] was identified. The SNP positions are from the Ovis aries genome assembly v4.0

Paper: PMC8722200
